Paper: PMC12781742
Gene lists read by software from the paper's tables and supplementary files (Rummagene). Names were converted to human gene symbols, whatever the organism studied; row order is not kept.

Column: 40164_2025_734_MOESM1_ESM.docx-1-Gene
Genes (5): ATF6, DDIT3, TRIM38, EIF2AK3, ATF4
